Paper: PMC11467189
Gene lists read by software from the paper's tables and supplementary files (Rummagene). Names were converted to human gene symbols, whatever the organism studied; row order is not kept.

Column: 42003_2024_7009_MOESM3_ESM.xlsx-Data_for_Fig1F-M1
Genes (16): CCL17, CCL18, CCL22, CCL24, CCL5, CD163, CXCL10, CXCL16, CXCL9, EGF, IL10, IL18, IL27, IL6, MRC1, NOS2

Column: 42003_2024_7009_MOESM3_ESM.xlsx-Data_for_Fig1G-M1
Genes (19): ARG1, CCL17, CCL2, CCL24, CCL5, CD163, CD274, CD80, CXCL1, CXCL10, CXCL2, IL10, IL18, IL2, IL4, IL6, MRC1, NOS2, RETNLB
